Paper: PMC7397896
Source: Rummagene, which extracts columns of genes from supplementary tables. Genes are given as human symbols even where the study used another organism, and not in the table's order.

Column: VMS3-6-399-s001.docx-0-Primers_for_RT-qPCR
Caption: seven pairs of primer were designed by Primer v5.0 software (PREMIER Biosoft International) (Table **S1**)  Click here for additional data file
Genes (7): PPIB, ACTB, EMD, LRP10, MXD3, GAPDH, RPL19
